Gene lists read by software from the paper's tables and supplementary files (Rummagene). Names were converted to human gene symbols, whatever the organism studied; row order is not kept.

Genes (40): CD27, KLRC4, SLAMF6, CDH4, CD72, CADM1, KLRC3, SELL, COL22A1, CDH5, LILRB1, CDH3, MICA, HLA-A, CD226, ULBP1, TYROBP, ITGAM, NCR3, KLRG1, CD96, KIR2DL3, EDF1, KLRK1, MICB, CRTAM, CD48, NCR1, KIR2DS4, HCST, SIGLEC1, KIR3DL1, COL12A1, CD244, KIR2DL1, CD3G, CDH7, CD160, SIGLEC9, CLEC2D
Column: 12958_2018_385_MOESM3_ESM.xlsx-Supp_Table_2-_genes_DE_in_baboo-Biosets_vs_Genes_record_downloaded_from_Correlation_Engine_2018_06_26_07_41_37
Caption: baboon eutopic endometrium at 6 months after induction of endometriosis (reported in Additional file **3**)  Table S2. The differentially expressed genes in post ovulatory eutopic endometrium of baboons 6 months after induction of endometriosis (n = 4) compared with the same of control animals (n = 4) published in Additional file 3: Table S2, in Afshar et al. [29] (bioset 2) was interrogated to identify 40 out of 92 genes encoding for uNK cell receptor/ligand described in 2nd tab of the Additional file 2: Table S1 (bioset 1) amongst these altered genes. NCR3, CADM1 and HCST genes which were amongst the top 10 up-regulated genes in the human eutopic endometriosis (in Table 1) were amongst these, suggesting a close homology of the baboon model with the human disease (XLSX 12 kb)

Genes (58): COL1A1, FCER1G, KIR2DL1, SIGLEC9, COL3A1, COL18A1, COL13A1, FCGR2A, TYROBP, CD70, KIR3DL1, COL22A1, COL14A1, CDH5, KIR2DS4, COL6A2, CD27, COL4A5, ITGAM, LAIR1, SELPLG, LILRB1, BAG6, CD33, MICB, HCST, NCAM1, KIR3DL2, NECTIN2, KLRF1, KIR2DL5A, KIR2DS5, SIGLEC1, COL12A1, CDH2, CADM1, COL6A1, SLAMF7, KIR2DS1, COL5A2, COL5A3, CDH1, CDH4, CLEC2D, CD72, NCR1, KIR3DS1, KIR2DS2, SIGLEC7, CLEC2B, SLAMF6, HLA-E, CD48, KIR2DL2, NCR3, KIR2DL3, CDH6, KIR2DS3
Column: 12958_2018_385_MOESM2_ESM.xlsx-differentially_regulated_genes-Biosets_vs_Genes_record_downloaded_from_Correlation_Engine_2017_05_11_03_08_38
Caption: Of the 9**2**  Table S1. Output from bioinformatics analysis showing differential expression of genes encoding NK cell receptors and ligands in secretory phase endometrium from endometriosis patients when compared with the endometrium of control women without endometriosis ordered by specificity and overall gene score. Full gene list examined is shown in the second tab. (XLSX 26 kb)

Genes (89): KIR3DS1, KLRG1, HCST, COL22A1, MICA, CD160, COL13A1, CLEC2D, COL6A1, KLRC2, COL5A2, CDH8, KIR2DS4, FCGR2A, COL9A2, SLAMF6, NCR1, SIGLEC1, COL4A5, SELL, FCGR3B, KIR3DL1, NCAM1, MICB, CEACAM1, CDH4, COL14A1, CLEC2B, KLRK1, CDH6, KIR2DL2, NECTIN2, COL5A3, FCGR3A, HLA-A, CD33, NCR2, KIR2DL3, KIR2DS1, KIR2DS5, KIR2DS2, LILRB1, BAG6, CD3G, KIR2DL5B, ULBP1, KIR2DL1, CD48, COL3A1, KLRD1, COL12A1, KLRB1, CD70, CRTAM, CD72, CD244, KLRF1, TYROBP, CDH3, CD96, CDH5, KIR2DL5A, LAIR1, KIR3DL2, SELPLG, CD27, COL18A1, SIGLEC9, CDH9, CDH1, NCR3, COL1A1, KLRC1, KIR2DS3, COL6A2, KLRC4, CD226, KLRC3, CDH2, ITGAM, SEMA4D, HLA-E, SLAMF7, HLA-B, CDH7, HLA-C, CADM1, SIGLEC7, FCER1G
Column: 12958_2018_385_MOESM2_ESM.xlsx-Full_gene_list-Gene_name

Genes (10): COL1A1, BAG6, SELPLG, CADM1, SIGLEC7, HCST, KIR3DL2, COL6A1, KIR2DS2, NCR3
Column: 12958_2018_Article_385.nxml--Gene
Caption: Of the 9**2**  Top differentially regulated NK cell related genes in endometriosisNCR3SIGLEC7CADM1SELPLGCOL1A1KIR3DL2BAG6COL6A1HCSTKIR2DS2

Paper: PMC6052567
